Paper: PMC9919470
Source: Rummagene, which extracts columns of genes from supplementary tables. Genes are given as human symbols even where the study used another organism, and not in the table's order.

Column: plants-12-00445.nxml--Ser_Number
Caption: winter wheat cultivars had significant variations in plant architecture and specific morphological characteristics parameters (**Table 1**)  The cultivars used in the test and their plant architecture characteristicsD1D2D3D4D5D6D7D8D9D10
Genes (6): UBA7 MAB21L3 DIO2 ACKR2 CENPX DIO3
